Source: Rummagene, which extracts columns of genes from supplementary tables. Genes are given as human symbols even where the study used another organism, and not in the table's order.

Genes (205): ABCC3 AGR2 AHNAK2 AKAP9 ALDOB AMBP ANGPTL4 ANKRD36C ANPEP ANXA4 AQP1 AQP3 AREG ARGLU1 ATF3 ATP1A1 ATP5MC3 BST2 BTF3 BTG2 C3 CALML4 CAPN8 CAPS CAV1 CD164 CD55 CD74 CDH17 CDHR5 CEACAM5 CEACAM6 CES2 CFB CFTR CLDN1 CLDN10 CLDN18 CLDN3 CLPS CLU COL17A1 COL18A1 COXFA4 COXFA4L3 CP CRABP2 CRIP2 CST6 CTSD CXCL2 CYP3A5 CYSTM1 DBI DCBLD2 DDX17 DEFB1 DHRS9 DNAJA1 DNAJB1 DST DUOX2 DUOXA2 DUSP1 EEF1B2 EEF1G EGR1 EMP3 EPCAM ERO1A F3 FABP1 FABP2 FLNA FOS FOSB FSTL3 FTL FXYD2 G0S2 GADD45B GAPDH GMNN GPX2 GSTP1 HINT1 HLA-B HLA-DRA HLA-DRB1 HSD17B2 HSPA1A HSPA1B HSPA6 HSPH1 IER2 IER3 IFI6 IFITM3 IGFBP7 INS ISG15 ISG20 ITGA2 ITGB1 ITGB4 JUN JUNB KCNK1 KLF4 KRT13 KRT17 KRT5 KRT6A KRT7 LAMA3 LAMB3 LAMC2 LCN2 LEFTY1 LENG8 LGALS1 LGALS4 LMO7 LUC7L3 LY6D LY6E LYZ MAL2 MMP7 MUC13 MUC17 MUC20 MUC5AC MUC6 MUCL3 N4BP2L2 NFIA NKTR NME2 NQO1 NR4A1 NUPR1 ONECUT2 PCK1 PDLIM4 PDLIM7 PDZK1IP1 PHGR1 PIGR PLAAT4 PLAC8 PLAT PLAU PLAUR PLEC PMEPA1 PNISR PODXL POLR2J3 PPP1R15A PRAP1 PRDX1 PSCA RARRES1 RBP1 REG4 RHOB S100A2 S100A9 S100P SAA1 SAA2 SCTR SELENOP SERPING1 SERTAD1 SFRP5 SLC25A5 SLC3A1 SLC4A4 SLC6A8 SLPI SMIM24 SOD1 SOD3 SORBS2 SPMIP6 SPP1 SYNE2 TACSTD2 TFF1 TFF2 TFF3 TM4SF20 TMBIM1 TNFSF10 TPPP3 TSPAN8 TXN VMP1 VPS13A WFDC2 YBX3 ZFP36 ZKSCAN1
Column: ccr-24-2183_table_s2_suppts2.xlsx-Supplemental_Table_2-gene

Genes (186): ABCA6 ABCA8 ABI3BP ABL2 ACTA2 ACTN1 ADH1B ADM AEBP1 AKAP9 ANKRD28 ANKRD36C ANTXR1 AP2S1 APOD ARPC1B ATF3 ATP13A3 BNIP3 BST2 C11orf96 C1QTNF3 C3 C7 CA12 CCDC144A CD55 CD99 CFD CFH CHI3L1 COL10A1 COL11A1 COL12A1 COL14A1 COL8A1 COMP CST1 CST2 CTHRC1 CTSB CXCL10 CXCL14 CXCL2 DDIT4 DDX17 DMD DNAJA1 DNAJB1 DPEP1 DST EMP1 EMP3 ENO1 EPSTI1 ERRFI1 FKBP5 FOS FOSB FTH1 GAPDH GBP1 GBP4 GEM GJB2 GPRC5A GPX3 GSTO1 HILPDA HOPX HSP90AA1 HSPA1A HSPA1B HSPA6 HSPA8 HTRA1 ID3 IER2 IER3 IFI27 IFI35 IFI44 IFI44L IFI6 IFIT1 IFIT2 IFIT3 IGF1 IGFBP3 IGFBP5 IGFBP7 IGFL2 ISG15 ISLR ITGA1 ITGA5 ITGBL1 JUN JUNB KDM6B KLF4 KLF6 LAMP5 LDHA LENG8 LGALS1 LMNA LOXL2 LRRFIP1 LUC7L3 LY6E MACF1 MATN3 MEDAG MEST MFAP2 MFAP4 MFAP5 MGP MIF MMP11 MMP14 MMP19 MX1 MX2 MXRA5 MYH11 MYL9 NFATC1 NFATC2 NFIA NFIB NFKBIA NKTR NREP OAS1 OGN PARP14 PCSK1N PDGFRA PDK4 PGK1 PLAU POSTN PPP1R14A PPP1R15A PRELP PRSS23 PSMB9 PTGDS RBM5 RIGI RSAD2 SAMD4A SAMHD1 SCN7A SDC1 SEC61G SELENOP SERPINE1 SERPINH1 SERTAD1 SFRP2 SFRP4 SGK1 SH3BGRL3 SLC16A3 SLC6A6 SOD2 SOD3 SPARCL1 STAT1 TGFBI TMSB10 TNXB TPI1 TRIO TYMP UACA UGP2 VEGFA VMP1 WSB1 XAF1 ZBTB16 ZFP36
Column: ccr-24-2183_table_s3_suppts3.xlsx-Supplemental_Table_3-gene

Genes (619): A2M ABCA1 ABHD5 ABTB1 ACAP2 ACP5 ACSL1 ACTN1 ADAM19 ADAM9 ADD3 ADGRE5 ADGRG3 ADM AFF3 AGTPBP1 AGTRAP AHNAK AHR AKR1B1 ALCAM ALDH2 ALOX5AP ALPL ANKRD44 ANP32A ANXA2 ANXA5 AP1S2 AP5B1 APOBEC3A APOC1 APOC2 APOE AQP9 AREG ARF6 ARHGAP18 ARHGAP26 ARHGAP9 ARHGEF40 ARL4C ARL6IP1 ASAH1 ASGR1 ATG16L2 ATG2A ATOX1 ATP6V1F AXL BACC1 BASP1 BAZ2B BCAP31 BCAT1 BCL2A1 BCL6 BIN2 BOD1L1 BST1 BTG2 C19orf38 C1QA C1QB C1QC C2 C3 C3AR1 C5AR1 CALR CAPG CARD16 CASP1 CCDC69 CCDC88A CCL17 CCL18 CCL2 CCL3 CCL3L1 CCL4L2 CCNL1 CCR6 CD14 CD163 CD1A CD1C CD1D CD1E CD207 CD300E CD302 CD36 CD37 CD46 CD48 CD52 CD55 CD59 CD63 CD68 CD74 CD81 CD9 CD93 CDA CDC42EP3 CDKN2D CEBPD CELF2 CFD CFLAR CFP CHST15 CIITA CKAP4 CKLF CLEC10A CLEC12A CLEC4E CLEC5A CLIC2 CMTM2 CNN2 COLEC12 CORO1A COTL1 COXFA4L3 CPD CPM CPPED1 CPVL CREB5 CREBRF CREG1 CRIP1 CRISPLD2 CSF2RA CSF2RB CSF3R CST7 CSTA CSTB CTSA CTSB CTSC CTSD CTSH CTSL CTSS CTSZ CXCL1 CXCL16 CXCL3 CXCL8 CXCR1 CXCR2 CXCR4 CYBB CYP1B1 CYP27A1 CYP4F3 CYTIP DAB2 DAPP1 DAZAP2 DDX3X DDX60L DENND10 DENND1B DENND3 DGAT2 DHRS3 DNAJB1 DNASE2 DOCK5 DUSP1 DUSP6 ECE1 EEF1B2 EEF1G EFHD2 EGR3 EHD1 EIF3L ENTPD1 EPB41 EREG ERGIC1 ERO1A EVI2B FABP5 FBP1 FBXL5 FCER1A FCGR2A FCGR2B FCGR3A FCGR3B FCN1 FFAR2 FGD3 FGL2 FGR FILIP1L FKBP5 FLNA FLT3 FMNL1 FMNL2 FN1 FOLR2 FOS FOSB FPR1 FPR2 FPR3 FRAT2 FTL FUCA1 FYB1 FYN G0S2 GAPT GAS7 GBP2 GBP5 GCA GCHFR GDI2 GIMAP7 GLIPR1 GLUL GM2A GMFG GPAT3 GPNMB GPR183 GPR34 GPSM3 GPX4 GRK2 GRN GSN GSTO1 H2AC6 H3-3A HCAR2 HCAR3 HCK HEBP2 HERPUD1 HEXA HEXB HINT1 HLA-DMA HLA-DMB HLA-DPA1 HLA-DPB1 HLA-DQA1 HLA-DQA2 HLA-DQB1 HLA-DQB2 HLA-DRA HLA-DRB1 HLA-DRB5 HMGN1 HMOX1 HNRNPA1 HRH2 HSP90AA1 HSP90AB1 HSP90B1 HSPA1A HSPA1B HSPB1 HSPE1 HSPH1 HYCC2 ICAM3 ID3 IDH1 IDS IER2 IER3 IFI27 IFI6 IFIT2 IFITM1 IFITM2 IFRD1 IGF2R IGFLR1 IL13RA1 IL17RA IL18 IL1B IL1R2 IL1RAP IL2RG IL4I1 IL6R INHBA IRAK3 IRF1 IRS2 ISG15 ISG20 ITGAL IVNS1ABP JAML JMJD1C JUN JUNB KATNBL1 KCNJ15 KCNK6 KCNMA1 KDM6B KLF13 KLF2 LAIR1 LAMP1 LAMTOR4 LBR LCP1 LCP2 LDHA LDLRAD4 LGALS1 LGALS2 LGALS3 LGALS3BP LGMN LHFPL2 LILRA1 LILRA2 LILRA5 LILRB2 LILRB3 LILRB4 LIMD2 LIMK2 LIPA LITAF LPAR2 LRG1 LRP10 LRPAP1 LRRK2 LST1 LTA4H LTB LY6E LYN LYST LYZ MAF MAFB MAP3K1 MAP3K3 MAP4K4 MARCKS MARCO MBOAT7 MBP MCL1 MCTP2 MED13L MEF2C MEGF9 METTL9 MFSD1 MGAM MGST3 MIDN MIF MME MMP14 MMP25 MNDA MPEG1 MRC1 MS4A4A MS4A6A MS4A7 MSL1 MSR1 MSRB1 MX2 MXD1 MYADM MYDGF MYH9 MYO1F MYO1G N4BP1 NABP1 NADK NAMPT NAP1L1 NBEAL2 NCF1 NCF2 NDRG2 NFAM1 NFE2 NFKBIZ NIBAN1 NLRP3 NOPCHAP1 NOTCH1 NOTCH2 NPC2 NPL NPM1 NR4A3 NRGN NRP1 NRP2 NUMB NUP214 NUPR1 OGA OLR1 ORAI2 OSM P2RY14 P4HA1 P4HB PABPC1 PADI4 PAK1 PDE4B PDIA6 PDXK PEA15 PEBP1 PECAM1 PELI1 PGGHG PGLS PHACTR1 PHC2 PHF20L1 PKIB PKN2 PLA2G7 PLAC8 PLAU PLBD1 PLCG2 PLD3 PLD4 PLEK PLIN2 PLTP PLXNC1 PMP22 PNISR PNRC1 POU2F2 PPA1 PPP1R14A PRAM1 PRDX1 PRELID1 PREX1 PRKCB PROK2 PSAP PTEN PTGS2 PTMS PTP4A2 PTPN1 PTPRC PTPRE R3HDM4 RAB11FIP1 RAB13 RAB27A RAB3D RAC2 RAF1 RALA RASSF2 RASSF3 RBP7 REL RESF1 RFLNB RGCC RGS1 RGS10 RGS18 RGS2 RICTOR RILPL2 RIPOR2 RNASE1 RNASE6 RNF149 RNF24 RUNX3 RXRA S100A12 S100A4 S100A6 S100A8 S100A9 S100B S100P S1PR4 SAMHD1 SCARB2 SCD SDC2 SDS SEC14L1 SELENOP SELL SEPTIN6 SERP1 SERPINA1 SERPINB1 SERPINB9 SERPING1 SGK1 SIRPB1 SLC16A10 SLC1A3 SLC25A37 SLC38A1 SLC6A6 SLCO2B1 SMAP2 SMCHD1 SNRK SOAT1 SOCS3 SOD2 SORL1 SPAG9 SPINT2 SPP1 SRGN SSH2 STAB1 STAT3 STAT5B STEAP4 STK17B STK4 STX11 STX3 STXBP2 SUB1 SULT1A1 SYNE2 SYNGR2 TAGAP TALDO1 TAMALIN TCEAL9 TFRC TGFBI TGM2 THBS1 TIMP2 TKT TLE3 TLR4 TMEM14C TMEM154 TMEM176B TMEM71 TNFAIP2 TNFAIP3 TNFAIP6 TNFRSF10C TNFRSF1B TNFSF10 TNFSF13 TRANK1 TREM1 TREM2 TRIB1 TSPO TUBA1A TUBA1C TUBB TUT7 UBE2B UBE2R2 UBN1 USP10 USP15 USP3 UVRAG VASP VAT1 VCAN VEGFB VKORC1 VNN2 VSIG4 VSIR WARS1 WAS WIPF1 XPO6 YPEL3 YPEL5 YWHAH ZDHHC18 ZEB2 ZFP36L1 ZNF106
Column: ccr-24-2183_table_s4_suppts4.xlsx-Supplemental_Table_4-gene

Paper: PMC11831110
